Paper: PMC8012331
Gene lists read by software from the paper's tables and supplementary files (Rummagene). Names were converted to human gene symbols, whatever the organism studied; row order is not kept.

Column: 10565_2020_9537_MOESM2_ESM.docx-2-Gene_symbol_and_alias
Caption: decrease in ATP level by less than 30% as compared to control (Supplementary Fig. **1**)  (DOCX 27 kb)
Genes (10): ACLY, ANGPTL3, APOB, APOC3, ATF6, CD36, FASN, GAPDH, MTTP, SCD
